Paper: PMC13602863
Source: Rummagene, which extracts columns of genes from supplementary tables. Genes are given as human symbols even where the study used another organism, and not in the table's order.

Column: v1.xml-Table_1-Gene_name
Genes (5): HPRT1, MMP9, MITF, MMP2, GAPDH
